Gene lists read by software from the paper's tables and supplementary files (Rummagene). Names were converted to human gene symbols, whatever the organism studied; row order is not kept.

Genes (9): CCL19, CCL20, CCL21, CCL5, CXCL10, CXCL11, CXCL12, CXCL13, CXCL9
Column: jiz509_suppl_supplmentary_table_6.docx-0-Chemokine1; jiz509_suppl_supplmentary_table_7.docx-0-Chemokine1
Caption: CCL20, which was 11.4-fold higher in rectal than in LN tissue (Figure 5B and **Supplementary Table 6**)  Click here for additional data file

Genes (5): CCR1, CCR5, CCR6, CXCR3, CXCR5
Column: jiz509_suppl_supplmentary_table_4.docx-0-CKR1
Caption: statistically significant relationships with frequencies of T cells expressing specific CKRs (Table 2 and **Supplementary Table 4**)  Click here for additional data file

Paper: PMC7026892
